Paper: PMC156577
Source: Rummagene, which extracts columns of genes from supplementary tables. Genes are given as human symbols even where the study used another organism, and not in the table's order.

Column: gb-2003-4-5-111-s1.xls-sugen2spri-sugen_name
Caption: An **additional data file**  Additional data file 1The 474 protein kinases in common between the SPRI-510 and the SUGEN-518 lists  Click here for additional data file
Genes (351): AAK1 ACTR2 ACVR1 ACVR1B ACVR1C ADCK1 ADCK2 ADCK5 AKT1 AKT2 AKT3 ALK AMHR2 ARAF AURKB AURKC AXL BLK BMP2K BMPR1A BMPR1B BMPR2 BMX BRAF BRSK1 BRSK2 BTK BUB1 BUB1B CAMKV CASK CDC42BPG CDC7 CDK10 CDK11A CDK12 CDK14 CDK15 CDK16 CDK17 CDK18 CDK2 CDK20 CDK3 CDK4 CDK5 CDK6 CDK7 CDK8 CDK9 CDKL1 CDKL2 CDKL3 CDKL4 CDKL5 CHEK1 CHEK2 CILK1 CIT CLK1 CLK2 CLK3 CLK4 COQ8A COQ8B CSF1R CSK CSNK1A1 CSNK1G2 DAPK1 DAPK2 DAPK3 DCLK1 DCLK2 DCLK3 DDR1 DDR2 DYRK1A DYRK1B DYRK2 DYRK3 DYRK4 EGFR EIF2AK1 EIF2AK2 EIF2AK3 EIF2AK4 ERN1 FER FES FGFR1 FGFR2 FGFR3 FGFR4 FGR FLT1 FLT3 FLT4 FRK FYN GAK GCK GRK1 GRK2 GRK3 GRK4 GRK5 GRK6 GSK3A GSK3B GUCY2C GUCY2D GUCY2F HCK HIPK1 HIPK2 HIPK3 HIPK4 HUNK IGF1R ILK INSR INSRR IRAK1 IRAK2 IRAK3 IRAK4 ITK JAK1 JAK2 JAK3 KDR KIT KSR1 KSR2 LATS1 LATS2 LCK LIMK1 LIMK2 LMTK1 LMTK2 LMTK3 LRRK1 LRRK2 LTK LYN MAK MAP2K1 MAP2K2 MAP2K3 MAP2K4 MAP2K5 MAP2K6 MAP2K7 MAP3K1 MAP3K10 MAP3K11 MAP3K13 MAP3K2 MAP3K20 MAP3K21 MAP3K3 MAP3K4 MAP3K5 MAP3K6 MAP3K8 MAP3K9 MAP4K1 MAP4K5 MAPK10 MAPK8 MAPK9 MAPKAPK2 MAPKAPK3 MAPKAPK5 MARK1 MARK2 MARK3 MARK4 MAST1 MAST2 MAST3 MAST4 MASTL MATK MELK MERTK MET MKNK1 MKNK2 MOK MOS MST1 MST1R MUSK MYLK MYLK2 MYLK3 MYLK4 MYO3A MYO3B MYT1 NEK1 NEK11 NEK2 NEK3 NEK4 NEK6 NEK7 NEK8 NEK9 NIM1K NLK NPR1 NPR2 NRBP1 NRBP2 NTRK1 NTRK2 NTRK3 OSR1 PAK1 PAK2 PAK3 PAK4 PAK5 PAK6 PASK PBK PDIK1L PDK1 PIK3R4 PIM1 PIM2 PIM3 PINK1 PKD1 PKD2 PKN1 PKN2 PKN3 PLK1 PLK2 PLK3 PLK4 PNCK PRKAA1 PRKAA2 PRKACG PRKG1 PRKG2 PRKX PSKH1 PSKH2 PTK2 PTK2B PTK6 PTK7 RAF1 RET RIOK1 RIOK2 RIOK3 RIPK1 RIPK2 RIPK3 RIPK4 ROCK1 ROCK2 ROR1 ROR2 ROS1 RPS6KA1 RPS6KA2 RPS6KA3 RPS6KA4 RPS6KA5 RPS6KA6 RPS6KB2 RPS6KC1 RPS6KL1 RYK SBK1 SCYL1 SCYL2 SCYL3 SGK1 SGK2 SGK3 SIK2 SIK3 SLK SNRK SPEG SRC SRM SRPK1 SRPK2 SRPK3 STK10 STK11 STK17A STK17B STK24 STK25 STK26 STK3 STK32A STK32B STK32C STK33 STK35 STK38L STK40 STKLD1 STYK1 SYK TAOK2 TBK1 TEC TEK TESK1 TESK2 TIE1 TLK1 TLK2 TNK1 TNK2 TP53RK TSSK1B TSSK2 TSSK3 TSSK4 TSSK6 TTBK1 TTBK2 TTK TTN TXK TYK2 TYRO3 UHMK1 ULK1 ULK2 ULK3 ULK4 VRK1 VRK2 VRK3 ZAP70

Column: gb-2003-4-5-111-s1.xls-sugen2spri-spri_name
Caption: An **additional data file**  Additional data file 1The 474 protein kinases in common between the SPRI-510 and the SUGEN-518 lists  Click here for additional data file
Genes (373): ABL1 ABL2 ACVR1 ACVR1B ACVR2A ACVR2B ACVRL1 AKT1 AKT2 AKT3 ALK AMHR2 ARAF AURKA AURKB AURKC AXL BLK BMP2K BMPR1A BMPR1B BMPR2 BMX BRAF BRSK2 BTK BUB1 BUB1B CAMK1 CAMK1G CAMK2A CAMK2B CAMK2D CAMK2G CAMK4 CAMKK2 CASK CCDC47 CDC42BPA CDC42BPB CDC42BPG CDC7 CDK10 CDK11B CDK12 CDK13 CDK14 CDK15 CDK16 CDK17 CDK18 CDK2 CDK20 CDK3 CDK4 CDK5 CDK6 CDK7 CDK8 CDK9 CDKL1 CDKL2 CDKL3 CDKL5 CHEK1 CHEK2 CHUK CILK1 CLK1 CLK2 CLK3 CLK4 CSF1R CSK CSNK1A1 CSNK1D CSNK1E CSNK1G1 CSNK1G2 CSNK1G3 CSNK2A1 CSNK2A2 DAPK1 DAPK2 DAPK3 DCLK1 DDR1 DDR2 DMPK DYRK1A DYRK1B DYRK2 DYRK3 DYRK4 EGFR EIF2AK1 EIF2AK2 EIF2AK3 EPHA1 EPHA2 EPHA3 EPHA4 EPHA5 EPHA6 EPHA7 EPHA8 EPHB1 EPHB2 EPHB3 EPHB4 EPHB6 ERBB2 ERBB3 ERBB4 ERN1 ERN2 FER FES FGFR1 FGFR2 FGFR3 FGFR4 FGR FLT1 FLT3 FLT4 FRK FYN GAK GRK1 GRK2 GRK3 GRK4 GRK5 GRK6 GRK7 GSK3A GSK3B GUCY2C GUCY2D GUCY2F HASPIN HCK HIPK2 HIPK3 HUNK IGF1R IKBKE ILK INSR INSRR IRAK1 IRAK2 ITK JAK1 JAK2 JAK3 KDR KIT KSR1 LATS1 LATS2 LCK LIMK1 LIMK2 LMTK1 LTK LYN MAK MAP2K1 MAP2K2 MAP2K3 MAP2K4 MAP2K5 MAP2K6 MAP2K7 MAP3K1 MAP3K10 MAP3K11 MAP3K12 MAP3K13 MAP3K14 MAP3K2 MAP3K20 MAP3K3 MAP3K4 MAP3K5 MAP3K6 MAP3K7 MAP3K8 MAP3K9 MAP4K1 MAP4K2 MAP4K3 MAP4K4 MAP4K5 MAPK1 MAPK10 MAPK11 MAPK12 MAPK13 MAPK14 MAPK3 MAPK4 MAPK6 MAPK7 MAPK8 MAPK9 MAPKAPK2 MAPKAPK3 MAPKAPK5 MARK1 MARK2 MARK3 MARK4 MATK MERTK MET MINK1 MKNK1 MOS MST1R MUSK MYLK MYLK2 MYO3A NEK1 NEK2 NEK3 NEK6 NLK NPR1 NPR2 NRBP1 NTRK1 NTRK2 NTRK3 OSR1 PAK1 PAK2 PAK3 PAK4 PAK5 PAK6 PASK PBK PDGFRA PDGFRB PDPK1 PHKG1 PHKG2 PIM1 PIM2 PINK1 PKD2 PKMYT1 PKN1 PKN2 PLK1 PLK2 PLK4 PRKAA1 PRKAA2 PRKACA PRKACB PRKACG PRKCA PRKCB PRKCD PRKCE PRKCG PRKCH PRKCI PRKCQ PRKCZ PRKD1 PRKD3 PRKG1 PRKG2 PRKX PSKH2 PTK2 PTK2B PTK6 PTK7 RAF1 RET RIOK1 RIOK3 RIPK1 RIPK2 RIPK3 RIPK4 RNASEL ROCK1 ROCK2 ROR1 ROR2 ROS1 RPS6KA1 RPS6KA2 RPS6KA3 RPS6KA4 RPS6KA5 RPS6KA6 RPS6KB1 RPS6KB2 RPS6KC1 RYK SGK1 SGK2 SGK3 SLK SRC SRMS SRPK1 SRPK2 SRPK3 STK10 STK11 STK16 STK17A STK17B STK24 STK25 STK3 STK31 STK32B STK33 STK39 STK4 STRADB SYK TAOK3 TBK1 TEC TEK TESK1 TESK2 TGFBR1 TGFBR2 TIE1 TLK1 TLK2 TNIK TNK1 TNK2 TP53RK TRAP TRIB1 TRIB2 TRIO TSSK1B TSSK2 TSSK3 TSSK6 TTK TTN TXK TYK2 TYRO3 ULK1 ULK2 VRK1 VRK2 VRK3 WEE1 WNK1 WNK2 WNK3 WNK4 YES1 ZAP70
